Paper: PMC7834596
Gene lists read by software from the paper's tables and supplementary files (Rummagene). Names were converted to human gene symbols, whatever the organism studied; row order is not kept.

Column: gfz173_supplementary_data.docx-1-Official_gene_symbol
Caption: samples from the CEPH consortium (Centre de'Etude du Polymorphism) using results to improve depth-of-coverage (**Supplementary data**)  Click here for additional data file
Genes (178): ACE, ACTN4, AGT, AGTR1, AGTR2, AGXT, AHI1, ALG1, ALMS1, ANLN, ANOS1, APOA1, APOL1, APRT, AQP2, ARHGAP24, ARHGDIA, ARL13B, ARL6, ATP6V0A4, ATP6V1B1, ATP7B, ATXN10, AVPR2, B2M, B9D1, B9D2, BBS1, BBS10, BBS12, BBS2, BBS4, BBS5, BBS7, BBS9, BMP4, BSND, CASR, CC2D2A, CD2AP, CEP290, CEP41, CHD1L, CLCN5, CLCNKA, CLCNKB, CLDN16, CLDN19, CNNM2, COL4A1, COL4A3, COL4A4, COL4A5, COQ2, COQ8B, CRB2, CREBBP, CSPP1, CTNS, CUBN, CUL3, DHCR7, DMP1, DSTYK, DYNC2H1, EGF, EHHADH, ENPP1, EYA1, FAH, FGA, FGF20, FGF23, FN1, FRAS1, FREM2, GATA3, GLA, GLI3, GLIS2, GPC3, GRHPR, GRIP1, HNF1B, HNF4A, HOGA1, HSD11B2, IFT122, IFT140, IFT43, IFT80, INF2, INPP5E, INVS, IQCB1, KCNJ1, KIF7, KLHL3, LAMB2, LMX1B, LYZ, MKKS, MKS1, MUC1, MYH9, MYO1E, NEK1, NEK8, NLRP3, NOTCH2, NPHP1, NPHP3, NPHP4, NPHS1, NPHS2, NR3C2, OCRL, OFD1, PAX2, PDSS2, PHEX, PKD1, PKD2, PKHD1, PLCE1, PLCG2, PMM2, PTPRO, REN, RET, ROBO2, RPGRIP1L, SALL1, SALL4, SCARB2, SCNN1A, SCNN1B, SCNN1G, SIX1, SIX2, SIX5, SLC12A1, SLC12A3, SLC26A4, SLC34A1, SLC34A3, SLC3A1, SLC4A1, SLC4A4, SLC5A2, SLC7A9, SMARCAL1, SOX17, TCTN1, TCTN2, TMEM138, TMEM216, TMEM237, TMEM67, TNXB, TRAP1, TRIM32, TRPC6, TRPM6, TSC2, TTC21B, TTC8, UMOD, UPK3A, WDR19, WDR35, WDR73, WNK1, WNK4, WNT4, WT1, XPNPEP3, ZMPSTE24

Column: gfz173_supplementary_data.docx-2-Gene
Caption: samples from the CEPH consortium (Centre de'Etude du Polymorphism) using results to improve depth-of-coverage (**Supplementary data**)  Click here for additional data file
Genes (27): ACE, AGTR1, ALG1, ARHGDIA, ARL4D, CRB2, CSPP1, ENPP1, HSD11B2, INF2, INVS, KIF7, LMX1B, MYH9, MYO1E, OCRL, PKD1, PLCG2, SCNN1G, SLC4A4, TNXB, TRAP1, TRIM32, TSC2, WDR19, WDR35, WNT4
